Paper: PMC8222267 (part 2 of 3)
Gene lists read by software from the paper's tables and supplementary files (Rummagene). Names were converted to human gene symbols, whatever the organism studied; row order is not kept.

Column: 42003_2021_2327_MOESM8_ESM.xlsx-Cortex_only-Unnamed_2
Caption: in both tissues in at least one condition (Fig. 3c, d and Supplementary Data **5**)  Supplementary Data 5
Genes (727): A1BG AASDHPPT ABRAXAS2 ACAD9 ACADM ACD ACIN1 ACOT9 ACSF2 ACSL4 ACTR1B ACYP1 ADAM10 ADD1 ADD3 ADPRH AFAP1L2 AFDN AGO3 AGPAT2 AHCYL1 AHSP AIFM1 AIG1 AK3 AKT2 ALDH18A1 ALDH5A1 ALPL AMPD2 ANAPC4 ANGPTL1 ANK1 AP1M1 AP1M2 APEX1 APOA1 APTX ARFGEF2 ARHGAP10 ARHGAP25 ARHGAP26 ARHGAP35 ARHGEF7 ARID1A ARL6IP1 ARMCX2 ARMCX3 ARMH3 ARSD ART4 ARVCF ATG7 ATP11C ATP1B1 ATP1B3 ATP2B1 ATP5ME ATP6V0A4 ATP6V1D ATP6V1E1 ATP6V1H AUH BABAM1 BAD BCL2L1 BICD2 BLVRB BOLA3 BORCS6 BPGM BPHL BTF3 BTF3L4 C1QA C1orf52 C2CD2 C4BPA C7 C8orf82 CACYBP CADM1 CADM2 CADM4 CALB1 CALD1 CAPG CARD19 CARM1 CARNMT1 CASP6 CAST CBX3 CCAR2 CCDC127 CCDC186 CCNH CCNY CCT2 CCT7 CD302 CD63 CDC26 CDC42EP1 CDIPT CDK5 CELF1 CEP170 CGNL1 CHCHD4 CHCHD5 CHID1 CLDN4 CLIC1 CLINT1 CLMN CLPB CMTM4 CNDP2 CNIH4 CNN3 CNOT1 CNOT10 CNOT3 COA1 COL15A1 COMMD10 COMMD5 COMMD7 COMTD1 COPE COPS2 COPS5 COPZ1 CPQ CPSF2 CRNKL1 CSAD CSDE1 CSK CSNK1D CSRP1 CSTF2 CTBP1 CTBP2 CWC27 CYGB DAAM2 DACH1 DAPK1 DBT DCAF8 DCAKD DDAH1 DDX18 DDX21 DDX39A DDX42 DEK DENND1A DENND3 DEPTOR DHDH DHODH DHX29 DIABLO DIS3 DNAJB1 DNAJC17 DNAJC25 DNM3 DOCK1 DOP1B DPM3 DRG2 DTD1 DTX3L EARS2 ECH1 ECM1 EEF1G EEPD1 EFTUD2 EGF EIF2B1 EIF2B2 EIF4A3 EIF4B EIF4EBP2 EIF4G3 ELMOD2 ELOA EMC2 EMC4 EMC7 EML2 EML4 ENO2 EPB41 EPB41L1 EPB42 EPDR1 EPN1 EPS15L1 ERBB2 ERG28 ESYT2 ETF1 ETFDH ETHE1 EXOC3 EXOC6B EXOSC2 F13A1 F13B F7 FAAH FABP4 FABP6 FAIM FAM120A FAM120C FAM32A FAM50A FAM91A1 FARSA FASTKD4 FBLIM1 FBN2 FKBP4 FKBP7 FKBP8 FLAD1 FMR1 FNDC3A FNTA FRMD4B FRMD8 FUOM FXYD6 G6PD GAA GABARAPL2 GADD45GIP1 GAK GALNS GAPVD1 GBF1 GGPS1 GID8 GLA GLO1 GLRX5 GMPR2 GNB4 GNPNAT1 GOLGA3 GOLGA5 GPD2 GSTM3 GSTO1 GTF2F2 GUCY1A1 HABP2 HACL2 HADHB HARS2 HAX1 HDGFL2 HDGFL3 HEATR5B HECTD4 HERC4 HGS HINT2 HINT3 HK1 HMGB1 HMGB3 HMGCL HMGCR HNRNPF HNRNPH2 HNRNPLL HNRNPM HNRNPUL1 HOOK2 HPF1 HRAS HSBP1 HSD11B1 HSD17B2 HSP90AA1 HSPA12A HSPA12B HSPA6 HSPB1 HSPB8 HSPH1 HUWE1 IFIT1 IGF2R IGSF3 IMPA2 INPPL1 INSR IPO9 IST1 ITGB4 ITIH1 ITIH2 ITIH5 ITPKB ITPR3 ITSN2 JAM2 JUP KARS1 KAZN KDM3B KDSR KIAA1191 KIAA1217 KIF5B KIFAP3 KIFBP KNG1 KPNA1 KPNA2 L3HYPDH LACTB2 LARP4B LARP7 LBH LDHD LGALS1 LGALS8 LIMS2 LMCD1 LONP2 LPIN2 LUC7L LYAR LYRM1 MANF MAP1S MAP4K3 MAPK14 MAPT MARCHF5 MARVELD2 MASP2 METAP1D MFF MGAT2 MICALL1 MIGA1 MIPOL1 MOCS2 MOV10 MPI MPP1 MPP2 MPRIP MRAS MRPL15 MRPL2 MRPL23 MRPL27 MRPL3 MRPL40 MRPL43 MRPL50 MRPS11 MSRB2 MTMR2 MTMR6 MUL1 MYBBP1A MYO1E MYO1F MYO6 MYO7A MYOF N4BP1 NAA15 NAAA NAGLU NAPG NCOA7 NCS1 NDUFAF3 NDUFB7 NDUFB9 NEO1 NF1 NF2 NFIA NFKBIE NFU1 NHERF2 NIBAN2 NLRX1 NOL3 NPEPPS NPLOC4 NRG1 NRP2 NSF NSFL1C NT5C2 NT5DC1 NUCB1 NUDC NUDT5 NUDT6 NUFIP2 NUMA1 NUP107 NUP205 NUP210 NUP37 NUP54 OARD1 OBSL1 OSTM1 OXR1 P3H2 P4HA1 PACS1 PADI2 PANK2 PAPLN PARP9 PARVA PAX8 PCDH1 PCID2 PDCD4 PDE12 PDE2A PDGFRB PDK3 PDLIM5 PDLIM7 PDXDC1 PEPD PFAS PFDN4 PGAP1 PGGT1B PGM1 PHF3 PIGQ PLA2G4A PLCG1 PLD3 PLEKHA1 PLEKHA2 PLEKHA6 PLLP PLXNA1 PLXNB1 PLXNB2 PLXND1 PML PNMT POLR2C PON1 PPCS PPIH PPIL4 PPM1F PPP1CA PPP1R1A PPP1R8 PPP2CA PPT1 PRCC PRKAA1 PRKACB PRKAG1 PRKCZ PRMT1 PRODH2 PRXL2B PSMA3 PSMA5 PSMB2 PSMB3 PSMC5 PSMD11 PSMD13 PTBP3 PTGS1 PTPN1 PTPN11 PTPN9 PTPRG PTPRM PUM1 PURB PYCR1 QDPR QTRT2 RAB11B RAB12 RAB18 RAB8B RABEP2 RALBP1 RALGAPA1 RBBP4 RBBP6 RBM22 RECQL RER1 RETREG3 RHCG RHOT2 RIDA RNASEH2A RNMT RPL11 RPL17 RPL19 RPL22 RPL8 RPRD2 RPS15A RPS16 RPS25 RPS5 RRAGB RRAGC RRM2B RRP12 RTN4IP1 RUSF1 RUVBL2 S100A2 SAP18 SCARB2 SCCPDH SCIN SCO2 SCYL2 SDC4 SDHAF2 SEMA4B SEPHS1 SEPTIN8 SERINC1 SERINC5 SERPINA7 SERPIND1 SESTD1 SF3A1 SF3A2 SGPL1 SGTA SH3PXD2B SHC1 SHMT2 SHROOM3 SIK3 SIN3A SIPA1 SLC10A3 SLC13A1 SLC22A8 SLC25A22 SLC2A1 SLC31A1 SLC33A1 SLC34A2 SLC38A10 SLC39A14 SLC44A1 SLC4A2 SLC7A7 SLC8A1 SLC9A3 SLCO2A1 SMAD2 SMAD4 SMARCA4 SMARCB1 SMARCC1 SMARCC2 SMARCD2 SMC1A SMC3 SMCHD1 SNRPN SNW1 SNX1 SNX18 SNX29 SNX30 SNX8 SPAG7 SPCS2 SPRYD4 SPRYD7 SPTB SPTBN2 SPTLC1 SRC SRI SRPK2 SRSF11 SSR3 ST13 STAG2 STAT6 STIM1 STK24 STMN1 STRBP STX17 STX2 STX8 STXBP5L SUB1 SUCLG1 SUGP2 SUN2 SUOX SUPT16H SVIL SYDE1 SYNCRIP SYNPO SYNPO2 TACC1 TAF7 TAGLN3 TANC2 TARDBP TBCA TCIRG1 TCN2 TFCP2L1 TFRC TIMM10 TIMM50 TKFC TLK2 TM6SF1 TMBIM6 TMLHE TMPO TMX2 TNFAIP8 TOLLIP TOM1 TOM1L2 TOR1AIP1 TP53BP2 TP53I3 TPM2 TPP1 TRAF6 TRAFD1 TRAPPC12 TRAPPC2B TRAPPC4 TRIP11 TRIP4 TRMT1 TRMT10C TSC22D1 TSC22D3 TSLIG3C TSN TTC7B TUBB1 TUBB4A TUBG1 TXN2 TXNDC9 U2SURP UBA6 UBE2G1 UBE2N UBL5 UBQLN4 UBXN6 UCKL1 UGDH UNK UPRT UQCC3 UQCRC1 UQCRFS1 USE1 USP47 USP48 USP9X VAPA VAPB VILL VMA21 VPS25 VPS26A VPS37A VPS45 VWA8 VWF WAPL WDR37 WDR70 WDR82 WNK1 XPO5 XPO7 XRCC6 YTHDF3 ZC3H18 ZNF326 ZNF512 ZNF628 ZNF652 ZNF830 ZRANB2 ZYX

Column: 42003_2021_2327_MOESM8_ESM.xlsx-Medulla_only-Unnamed_2
Caption: in both tissues in at least one condition (Fig. 3c, d and Supplementary Data **5**)  Supplementary Data 5
Genes (1201): AAAS AACS AAR2 AASS ABCB1 ABCB7 ABCB8 ABCD1 ABCE1 ABHD10 ABHD11 ABI1 ABLIM1 ABR ACAA2 ACACA ACAD8 ACADS ACADVL ACAT2 ACBD5 ACE ACLY ACOT11 ACOT7 ACOX1 ACOX3 ACSL3 ACSL5 ACSS3 ACTN4 ACTR3 ADA ADAM17 ADCY6 ADI1 ADIPOQ ADIRF ADPGK ADPRS ADRM1 AFM AFMID AGK AGPAT4 AHCYL2 AIFM2 AK4 AKAP1 AKAP19 AKAP7 AKAP8L ALDH16A1 ALDH1A2 ALDH1A3 ALDH4A1 ALG12 ALS2 ANAPC7 ANP32E ANTXR2 ANXA11 ANXA3 AOC3 AOX1 AP2A1 AP2A2 AP3B1 AP3S1 AP4S1 APEH APIP APLP2 APOA2 APOC2 APOD APOOL APPL1 APRT AQR ARCN1 ARFIP1 ARHGAP18 ARHGAP27 ARHGEF28 ARIH1 ARMC10 ARMC6 ARMC8 ARPC1B ARPC3 ARPP19 ARRB1 ASAH1 ASCC3 ASPM ASPSCR1 ATE1 ATF7 ATG16L1 ATG3 ATIC ATL1 ATL3 ATP11B ATP13A1 ATP13A3 ATP23 ATP2B4 ATP2C1 ATP5F1D ATP5F1E ATP5IF1 ATP6V0A1 ATP6V0D1 ATP7A ATP9A ATXN10 ATXN2L AUP1 B3GLCT BAG1 BAK1 BAZ1B BBOF1 BCAS2 BCAS3 BCKDHB BCKDK BCL9L BCLAF1 BCR BHMT BIN3 BIRC6 BLNK BLTP1 BNIP1 BOLA1 BROX BTD C11orf91 C17orf75 C1QC C2 C2CD5 C3 C4BPB C8B C9 CA1 CAB39L CACNA2D1 CALCOCO2 CALD1 CALM1 CALR CALU CANX CAPN1 CAPN7 CAPS CASKIN2 CASTOR1 CAVIN1 CBR4 CC2D1B CCDC12 CCDC9 CCDC90B CCS CCT3 CCT4 CCT5 CCT6A CCT8 CD151 CD2AP CD93 CDC37L1 CDC42BPG CDC50A CDC73 CDK18 CDK4 CDK5RAP3 CDK6 CDKN1B CEP250 CERS4 CERT1 CETN2 CGGBP1 CHD7 CHI3L1 CHM CHMP4C CHN1 CHP1 CIAO1 CIAO2A CIAO3 CIAPIN1 CIC CLDN5 CLPP CLPTM1 CLTA CLU CMAS CMC4 CMPK1 CNBP CNOT12 CNOT9 COA4 COASY COG1 COG2 COG3 COG4 COG5 COG6 COL1A1 COL22A1 COL3A1 COL6A5 COMMD4 COMMD8 COPG2 COPS3 COPS7A COPS8 COQ3 COX17 COX18 CP CPNE1 CPNE2 CPS1 CPSF6 CPT1B CRACDL CROT CRTC2 CRYL1 CRYZL1 CST3 CSTF1 CTDP1 CTH CTNNBL1 CTNND1 CTR9 CTSB CTSC CUL4B CUL5 CUL7 CWC22 CXorf38 CYB5R1 CYBC1 CYP2U1 CYP7B1 CYRIA D2HGDH DAG1 DARS1 DCPH1 DCPS DCTN2 DCTN5 DCTN6 DCUN1D1 DDAH2 DDHD2 DDX19A DDX23 DDX39B DDX46 DDX5 DECR2 DENND2D DERL1 DFFA DGKA DHRS12 DHX32 DHX36 DICER1 DIS3L2 DISC1 DLGAP4 DMAP1 DMXL1 DNAJA3 DNAJB12 DNAJB6 DNAJC1 DNAJC19 DNAJC3 DNAL1 DOCK5 DOCK7 DOCK9 DOP1A DPAGT1 DPCD DPF2 DPH5 DPY30 DPYSL3 DSTN DUT DYNC1I2 DYNLL2 DYNLRB2 ECE1 ECHDC3 ECHS1 EDC3 EDC4 EFL1 EHBP1L1 EHHADH EHMT2 EIF1AX EIF2S1 EIF2S2 EIF3B EIF3F EIF3H EIF3I EIF3M EIF4EBP1 EIF4G2 EIF4H EIF5 EIF6 EIPR1 ELAC2 ELMO1 ELOC ELP2 ELP3 EMC1 EMC10 EML3 ENAH ENGASE ENO1 ENOSF1 ENTPD5 EOGT EP300 EPB41L1 EPB41L3 EPHB1 EPM2AIP1 EPN2 EPS8L2 ERC1 ERGIC1 ERI3 ERO1A ESRP2 ETFA EVPL EXOC2 EXOG F10 F9 FABP3 FAF1 FAHD1 FAM13A FAM169A FAM185A FBL FBLN1 FBLN2 FBLN5 FBXO3 FBXO40 FDX1 FECH FERMT1 FERMT2 FGA FGB FGD4 FGL1 FHIP1B FHL1 FHL3 FIBP FKBP9 FLII FLNB FMC1-LUC7L2 FMNL3 FMO3 FN3KRP FNBP4 FOCAD FTO FUS FYCO1 G3BP1 GAB1 GABPA GART GATAD2A GATC GATD1 GBP6 GCC2 GDE1 GEMIN5 GFER GFM2 GFPT1 GGA2 GGT5 GIGYF2 GJB1 GLRX3 GLYAT GLYR1 GM2A GMPS GNA14 GNAI2 GNAQ GNAZ GNE GNL1 GNL2 GPKOW GPRC5C GPT2 GRB7 GRHPR GRIPAP1 GRN GRWD1 GSDME GSK3B GSN GSR GSTK1 GSTZ1 GTPBP4 GUCY1B1 GULP1 HACD3 HAT1 HBS1L HDAC6 HDGF HDHD2 HECTD1 HECTD3 HEXB HIBADH HIP1 HIP1R HM13 HMBS HMGN3 HNRNPH1 HNRNPH3 HNRNPL HNRNPU HOOK1 HP1BP3 HPCAL1 HPRT1 HPX HSD17B8 HSDL1 HSPA12A HTT IARS2 IFT122 IK IL18 ILF3 IMMT IMPA1 INIP INPP1 INTS1 INTS11 INTS8 IPO11 IPO4 IQGAP1 IQSEC1 IRAK3 IRF2BP1 IRF2BPL IRF3 IRF6 ISCA1 ITCH ITGA10 ITGA3 ITGA6 ITGB1 ITGB5 ITIH4 ITPR2 IVD IWS1 JCAD KANK1 KANK2 KANK3 KANSL2 KATNAL1 KCTD12 KHDRBS1 KIDINS220 KIF3A KIF3B KLC1 KLC4 KLHDC7A KRT19 KRT23 KYNU L2HGDH LAGE3 LAMB1 LAMC1 LANCL1 LAP3 LARP4 LARS2 LBHD1 LDAH LEMD3 LENG8 LGALS3 LIMA1 LIMD1 LIPT2 LIX1L LMAN2L LPCAT2 LPGAT1 LRCH1 LRRC47 LRRC8A LRRFIP1 LRRK2 LTF LUC7L3 LUZP1 LYPLA1 LYRM7 LZTFL1 MACF1 MAIP1 MAOA MAOB MAP1LC3A MAP2K4 MAP2K6 MAP3K7 MAP4 MAP6 MAP7D2 MAPK9 MAPKAP1 MAPRE2 MARS2 MAT2B MAVS MCAT MCCC2 MCFD2 MDH2 ME2 ME3 MECR MED18 MELTF METAP2 METTL14 METTL3 MGME1 MIEF1 MIMS1 MINDY3 MINK1 MKRN2 MLST8 MLYCD MMAA MOB4 MOCOS MOCS3 MORC2 MORC3 MORF4L2 MOXD1 MPC2 MROH1 MRPL13 MRPL16 MRPL19 MRPL20 MRPL22 MRPL24 MRPL37 MRPL39 MRPL41 MRPL44 MRPL45 MRPL46 MRPL57 MRPL58 MRPL9 MRPS12 MRPS15 MRPS18B MRPS5 MRPS7 MRRF MSH3 MSI2 MSRA MTFP1 MTFR1L MTIF3 MTMR14 MTMR9 MTOR MTPAP MTREX MTRF1L MTRR MTSS1 MVB12A MVK MYCT1 MYD88 MYH10 MYL6B MYLK MYO1H NADK NAE1 NAGA NCBP3 NCKAP1 NCKIPSD NCLN NDRG3 NDST1 NDUFAF4 NDUFC1 NDUFS6 NDUFV2 NEBL NECTIN2 NECTIN3 NEK8 NELFB NELFCD NELFE NEMF NFKB1 NFKB2 NFXL1 NFYC NHEJ1 NHSL3 NIPSNAP2 NIPSNAP3A NKTR NME3 NME7 NMI NMNAT1 NMRAL1 NMRK1 NOLC1 NOP56 NPM1 NPTN NRF1 NTN4 NUCKS1 NUDCD1 NUDT2 NUP153 NUP155 NUP188 NUP50 NUP62 NUP85 NUP88 NUP93 NUP98 NUTF2 NXN OGDHL OMA1 OPA1 OPLAH OSBPL3 OSGEP OSTC OXCT1 OXNAD1 P4HA1 PACSIN3 PAFAH1B2 PANK4 PARD3B PARS2 PARVB PCBD1 PCBP2 PCIF1 PCM1 PCMT1 PCNA PCNT PCP4L1 PDCD11 PDIA3 PDLIM1 PDLIM3 PDLIM4 PDPK1 PDZD8 PEX13 PEX14 PEX5 PFDN5 PFKM PGAP3 PGM3 PHAX PHLDB2 PHYHD1 PICALM PIGK PIGR PIK3C2A PIK3R1 PIP4K2C PIP4P1 PIP5K1A PISD PITHD1 PKN2 PKP2 PLBD2 PLCB3 PLCD1 PLCL1 PLEKHF2 PLRG1 PLSCR3 PLXNA2 PMM1 PNKD PNPLA6 POFUT1 POGLUT1 POLB POLDIP2 POLR2A POLR2B PPFIBP1 PPID PPIE PPIG PPIL3 PPM1A PPM1G PPP1R12A PPP1R9A PPP2R2A PPP6C PPP6R1 PQBP1 PRAF2 PRDX2 PRDX4 PREB PRKAR2B PRKCB PRKCE PRMT5 PROM2 PRPF40A PRUNE1 PSMB1 PSMB6 PSMB9 PSMC4 PSMD2 PSMD4 PSMG1 PTDSS1 PTDSS2 PTEN PTGES PTGR1 PTK2 PTMA PTPN13 PTPRQ PTRH2 PTRHD1 PTTG1IP PURA PYROXD2 QARS1 QRICH1 QRSL1 QSOX1 QSOX2 RAB11FIP2 RAB1B RAB28 RAB2B RAB5A RABEPK RAC2 RAC3 RAD23A RANBP1 RANBP17 RANBP3 RANGAP1 RAPGEF3 RARRES2 RARS2 RASIP1 RBBP7 RBKS RBM10 RBM14 RBM26 RBM42 RBM47 RBMS3 RBSN RCC1L RCC2 RCN3 RCOR3 RELCH RETREG2 RFTN1 RGS3 RHOA RHOT1 RHPN2 RICTOR RILPL1 RIPK1 RMDN1 RNASE4 RNF114 RNF121 RNF20 RP2 RPF2 RPL10A RPL14 RPL26 RPL27A RPL30 RPL34 RPL35A RPL7A RPS11 RPS12 RPS18 RPS23 RPS4X RRP9 RSF1 RSL1D1 RSRC2 RTF1 RTKN RTN3 RTRAF RUVBL1 RXRA S100A13 SACS SAE1 SAFB SAMM50 SAR1B SARM1 SART3 SASH1 SCAF11 SCAMP4 SCARF2 SCFD1 SCFD2 SCO1 SCOC SCRIB SDR39U1 SEC13 SEC23A SEC31A SEC61B SEC63 SEH1L SELENOF SEPTIN11 SEPTIN7 SERPINA5 SETD3 SF3A3 SF3B4 SFXN1 SFXN2 SH2D4A SH3BGRL SH3GLB1 SH3GLB2 SH3YL1 SIL1 SIPA1L1 SIRT3 SKAP2 SKIC8 SLC12A4 SLC12A7 SLC13A3 SLC16A2 SLC16A4 SLC1A1 SLC22A11 SLC22A16 SLC25A1 SLC25A13 SLC25A21 SLC25A40 SLC27A4 SLC37A4 SLC39A8 SLC3A1 SLC41A3 SLC44A2 SLC46A3 SLC5A10 SLC5A11 SLC67A1 SLC6A19 SLC9A6 SLCO4C1 SLTM SMAD5 SMARCA5 SMDT1 SMG1 SMIM12 SMNDC1 SMYD5 SNAPIN SNRNP40 SNRPA SNRPC SNRPD2 SNX33 SON SPAG1 SPAG9 SPATS2 SPATS2L SPINT2 SPON1 SPTAN1 SRA1 SRSF1 SRSF6 SRSF7 SSB SSBP2 SSH3 SSR4 ST14 STAM STAT2 STK10 STK26 STK38 STK4 STMP1 STRIP1 STRN STRN3 STT3A STT3B STX18 STXBP3 SUMF1 SUN1 SURF1 SVIP SWAP70 SYNRG SYPL1 SYTL2 SZRD1 TAB1 TACSTD2 TAF12 TAGLN2 TALDO1 TAMM41 TANC1 TANGO2 TAOK3 TAX1BP3 TBC1D1 TBC1D15 TBC1D22A TBC1D4 TBCEL TBCK TCEA1 TCEA3 TCP1 TEFM TFF1 TFG TFIP11 TGFBI TGFBRAP1 THBS1 THBS4 THNSL2 THOC2 THOP1 THUMPD1 THY1 THYN1 TIAL1 TIMMDC1 TIMP3 TJAP1 TKTL1 TLN1 TM2D3 TMA7 TMCC3 TMEM109 TMEM120A TMEM120B TMEM135 TMEM201 TMEM263 TMEM70 TMEM72 TMOD2 TMPO TMSB4X TMX1 TMX4 TNPO3 TOMM20 TOMM34 TOR1A TOR1AIP1 TOX4 TPI1 TPRG1L TRA2A TRABD TRADD TRAPPC3 TRAPPC6A TRAPPC6B TRIAP1 TRIM28 TRIM33 TRIM36 TRIM38 TRIM47 TRIR TRMT112 TRPV4 TSC22D4 TSG101 TSLIG3A TSPAN6 TST TSTD1 TTC21B TTC7A TTLL12 TTN TUBAL3 TXNDC12 TXNRD2 UACA UAP1 UBA5 UBAC1 UBE2H UBE2Q1 UBE2R2 UBE2Z UBE3A UBLCP1 UBR1 UBR4 UEVLD UFC1 UFL1 UGT1A1 UIMC1 UMPS UNC119B UPF1 UPP2 UQCC1 UQCRC2 UROD USO1 USP10 USP24 USP4 USP5 UXT VAMP8 VASN VAV2 VCAM1 VCL VCP VDAC3 VIM VIPAS39 VKORC1L1 VMA12 VMA22 VPS11 VPS16 VPS29 VPS4B VPS53 VPS8 VRK2 VTA1 WARS2 WASHC3 WDR1 WDR11 WDR13 WDR18 WDR26 WDR33 WDR48 WDR5 WDR87 WRNIP1 WTAP WWC3 WWP2 XPNPEP2 XPO6 YAP1 YBX1 YIPF5 YME1L1 YTHDC2 YTHDF2 YWHAH YWHAZ ZC2HC1A ZC3H7A ZC3HC1 ZCCHC8 ZFYVE19 ZMPSTE24 ZNF503 ZNF568 ZNF598 ZNF768 ZSCAN29 ZW10 ZZEF1

Column: 42003_2021_2327_MOESM8_ESM.xlsx-CorMed_overlap-Unnamed_2
Caption: in both tissues in at least one condition (Fig. 3c, d and Supplementary Data **5**)  Supplementary Data 5
Genes (686): AARS1 ABCC2 ABCC3 ABCF3 ACBD3 ACO1 ACTA2 ACTR2 ADGRF5 ADGRG1 ADGRL2 ADI1 ADNP ADSS2 AGO2 AGT AKAP17A ALB ALCAM ALG2 ALKBH7 ANGPTL3 ANKRD13A ANKRD28 ANKRD44 ANKS3 ANO6 ANXA7 AP1S1 AP2B1 AP2S1 API5 APOB APOE ARFGAP2 ARFGAP3 ARHGAP24 ARHGAP31 ARHGAP6 ARHGEF11 ARHGEF16 ARHGEF18 ARHGEF2 ARSB ASAP2 ASB9 ASF1A ASH2L ASMTL ATG12 ATL2 ATP6AP2 ATP6V1B2 ATP6V1C1 ATP6V1G1 ATRX B3GAT3 BAG3 BAG6 BCCIP BCL2L2-PABPN1 BDH1 BICC1 BLTP3B BMP2K BUB3 BUD31 BZW2 C11orf58 C11orf68 C18orf32 C1QBP C1orf50 C2orf69 C6 C8A C9orf78 CA12 CAD CALCOCO1 CCAR1 CCDC22 CCDC50 CCDC97 CD44 CD47 CDH13 CDH5 CDK13 CDKAL1 CDKN2AIP CEP170B CEP41 CERS2 CFAP20 CFDP1 CHCHD10 CHCHD2 CHCHD6 CHCHD7 CLASP1 CLDN19 CLDN3 CLDN7 CLDN8 CLIP1 CLTB CMC1 CNNM2 COA3 COA5 COG7 COMMD2 COPS6 COQ5 COX20 COX7A2 CPB2 CPT2 CPVL CRBN CRKL CRTC1 CSRP2 CTCF CTNNAL1 CTSF CTTN CTTNBP2NL CUL1 CUL3 CWC15 CX3CL1 CXADR CYFIP1 CYP51A1 CYTH2 DAP3 DARS2 DCAF1 DDX17 DDX3X DDX6 DGAT1 DGUOK DHCR7 DHRS7 DHRS7B DHX15 DHX30 DNAJC6 DNAJC8 DR1 DTNA EFEMP1 EFHD1 EFNB2 EHBP1 EIF1AD EIF2D EIF3A EIF3C EIF4E2 ELAVL1 ELL2 ELMO3 ELP4 ELP6 EPB41L2 EPB41L5 EPHB4 EPS15 ESAM EXD2 EXOC5 EXOC8 EXOSC6 EXOSC7 EYA3 FAF2 FAM162A FAM3C FAS FAT1 FBXL20 FBXO2 FDPS FGL2 FHL2 FHL5 FIBIN FKBP2 FKBP5 FLNB FLOT2 FMN1 FN1 FN3K FUBP3 FUCA2 FYTTD1 G3BP2 GALNT11 GDI1 GDPD3 GET4 GFM1 GGA1 GHITM GIMAP7 GIT2 GLIPR2 GLS GNA11 GNG2 GNG5 GOLGA7 GOLIM4 GOSR1 GPAA1 GPAM GPAT4 GPM6B GRK2 GRPEL1 GSS GTF2H1 GTF2I GUCY1A2 GUF1 HABP4 HCCS HCFC1 HDAC3 HDLBP HEXIM1 HMGB2 HMGCS1 HMOX2 HNRNPAB HNRNPD HNRNPDL HRG HSD11B2 HSD17B10 HSD17B7 HSPA1L HSPA4 HSPA4L HSPA8 HSPA9 HYKK HYOU1 IBA57 ICAM1 IDE IDI1 IGFBP2 IGFBP4 IKBIP ILF2 ILK INPP5B IPO8 ISOC2 ITGA1 ITIH3 ITM2B JAK1 JPT2 KCNJ16 KDM1A KHSRP KIF21B KIF2A KPNA4 LAMP1 LARP1 LARS1 LBP LBR LIAS LIG3 LIMCH1 LMAN2 LMBRD2 LMF1 LNPK LPP LRATD1 LRCH3 LRCH4 LRP1 LRPPRC LRRC1 LRRC40 LRSAM1 LSS LTA4H MACROD1 MAGED2 MAGOHB MAP3K5 MARK3 MAT2A MB MBP MCAM MCCC1 MCM3AP MDN1 MED8 METTL9 MFAP1 MFN1 MFN2 MGST1 MGST3 MIA3 MICAL1 MIGA2 MIPEP MKRN1 MMAB MMP2 MMRN2 MON2 MRPL10 MRPL28 MRPL33 MRPL38 MRPL49 MRPL53 MRPS16 MRPS18A MRPS22 MRPS23 MRPS26 MRPS27 MRPS28 MRPS30 MRPS31 MRPS34 MRPS35 MRPS9 MSH2 MSH6 MTARC2 MTMR12 MTO1 MYDGF MYG1 MYH14 NAMPT NAP1L5 NBEAL1 NCEH1 NCOR1 NCOR2 NDC1 NDRG2 NDUFB10 NDUFB4 NDUFB6 NDUFS5 NDUFS7 NECAP1 NECTIN1 NEK1 NEK7 NELFA NHLRC2 NISCH NIT2 NKIRAS2 NLN NOB1 NOP58 NOSIP NPM1 NR2C2 NR2F2 NR3C1 NRBP1 NSDHL NSUN2 NUCLEOLIN NUDT12 NUDT16 NUDT21 NUDT3 NUP133 NUP214 NUP35 NUP58 OAT OCIAD1 OGA OSBPL11 OSCP1 OTUD6B OXSR1 PAIP1 PAK4 PAPSS2 PCBD2 PCOLCE PCYT2 PDCL3 PDE4DIP PDK2 PDP1 PDS5A PDZD11 PEF1 PELP1 PET100 PEX6 PFDN2 PGAM2 PGLYRP1 PHAF1 PHC2 PHF14 PHYH PI4KA PIGG PIGS PIGT PIGU PIK3C3 PIK3CA PIN4 PIP4K2A PKN1 PLAU PLG PLXDC2 PMM2 PMPCA PMPCB PMVK PNPLA8 POGZ POLDIP3 POLR2D POLR2E POLR2L PPME1 PPP1R18 PPP5C PPWD1 PRKG1 PRKRA PRKRIP1 PROS1 PRPF31 PRPF4 PRPF6 PRPS2 PSMA4 PSMA6 PSMB5 PSMB7 PSMD3 PSMD5 PSMD7 PTCD3 PTGES2 PTGFRN PTK2B PTPA PTPMT1 PTPN12 PTPRA PTPRJ PVR PYGB QKI RAB11FIP1 RAB17 RAB23 RAB35 RAB3A RABGAP1 RABL6 RAD23B RAF1 RALYL RAN RAP1A RAP1GAP RAP2C RARS1 RASA1 RASSF8 RBM14 RBM8A RBMX RBP4 RCC1 RDH14 RECK REEP3 RENBP REPS1 RERG REXO2 RFC4 RFX5 RGS19 RIPOR1 RNF40 ROCK1 RPA2 RPA3 RPL13A RPL18A RPL21 RPL29 RPL36A-HNRNPH2 RPL37 RPL9 RPS6 RPS6KA5 RSU1 RTCB RTF2 SAMD4B SAP30BP SAR1A SARAF SBF2 SCAF4 SCAMP3 SCD SDC1 SDF4 SEC11A SEL1L SELENOM SEPTIN6 SERF2 SERINC3 SERPINB6 SERPINF2 SF3B1 SF3B2 SF3B3 SH3BP4 SH3GL1 SHFL SIRT2 SLC12A6 SLC17A5 SLC25A46 SLC35B1 SLC44A2 SLC75A1 SMYD2 SNAP23 SNRPA1 SNUPN SON SORL1 SORT1 SPG11 SPG21 SPR SQLE SRBD1 SRPRA SRRM2 SRRT SRSF10 SRSF3 SRSF4 SSBP1 SSRP1 ST3GAL1 STAMBP STAT3 STAU2 STK3 STOM STRAP STX11 STX4 STXBP6 SUCLG2 SUMO3 SUPT5H SUPV3L1 SVEP1 SYNJ1 SYTL4 TACO1 TARS2 TBC1D17 TBC1D23 TBCC TCERG1 TCOF1 TEX10 TGFB1I1 THG1L THNSL1 THOC5 THRAP3 THUMPD3 TIMM17B TIMM23 TIMM29 TJP1 TM9SF4 TMCO1 TMED4 TMED7 TMEM11 TMEM141 TMEM160 TMEM205 TMEM38B TMF1 TMPO TMX3 TNFAIP2 TNPO2 TNS1 TOM1L1 TPM3 TPR TRAP1 TRAPPC1 TRAPPC13 TRAPPC8 TRAPPC9 TRIM2 TSC1 TSFM TSHZ3 TTC1 TTC12 TTC19 TTC5 TXN TXNL1 TXNRD1 U2AF2 UBA1 UBA2 UBE3B UBE4A UBL7 UBQLN2 USP16 USP39 VAMP3 VASP VEPH1 VIRMA VPS13D VPS29 VPS39 VPS41 VPS50 VTI1B WASF2 WBP4 WDR45B WDR7 WFDC2 WWOX XPC XPO1 XPO4 XRCC1 YARS2 YLPM1 YWHAG ZC3H13 ZC3H15 ZC3H4 ZFP36L2 ZMYND8 ZNF638

Column: 42003_2021_2327_MOESM8_ESM.xlsx-Cortex_DehVsCon-Unnamed_2
Caption: in both tissues in at least one condition (Fig. 3c, d and Supplementary Data **5**)  Supplementary Data 5
Genes (1125): A1BG AARS1 AASDHPPT ABCC2 ABCC3 ACADM ACBD3 ACD ACIN1 ACOT9 ACSF2 ACSL4 ACTA2 ACTR1B ACYP1 ADAM10 ADD1 ADGRL2 ADI1 ADPRH ADSS2 AFDN AGO2 AGT AHCYL1 AHSP AK3 AKAP17A AKT2 ALB ALCAM ALDH18A1 ALDH5A1 ALKBH7 ALPL AMPD2 ANAPC4 ANGPTL1 ANKRD13A ANKRD28 ANKRD44 ANKS3 ANO6 ANXA7 AP1M1 AP1M2 AP1S1 AP2B1 AP2S1 APEX1 API5 APOA1 APOB APOE ARFGAP2 ARFGAP3 ARFGEF2 ARHGAP10 ARHGAP24 ARHGAP26 ARHGAP35 ARHGAP6 ARHGEF11 ARHGEF16 ARHGEF2 ARHGEF7 ARL6IP1 ARMCX3 ARMH3 ARSB ARSD ART4 ARVCF ASAP2 ASB9 ASF1A ASH2L ASMTL ATG12 ATL2 ATP1B1 ATP1B3 ATP2B1 ATP6V0A4 ATP6V1B2 ATP6V1D ATP6V1E1 ATP6V1G1 ATP6V1H ATRX B3GAT3 BABAM1 BAD BAG3 BAG6 BCCIP BCL2L1 BCL2L2-PABPN1 BDH1 BICD2 BLTP3B BOLA3 BORCS6 BPGM BPHL BTF3L4 BUB3 BZW2 C11orf58 C11orf68 C18orf32 C1QA C1QBP C1orf50 C1orf52 C2CD2 C2orf69 C4BPA C6 C7 C8A C9orf78 CA12 CACYBP CAD CADM1 CADM2 CADM4 CALB1 CALD1 CAPG CARD19 CARM1 CAST CBX3 CCAR1 CCAR2 CCDC50 CCDC97 CCNH CCNY CCT2 CCT7 CD44 CD47 CD63 CDC42EP1 CDH13 CDH5 CDK13 CDK5 CDKAL1 CDKN2AIP CELF1 CEP170 CEP41 CERS2 CFAP20 CGNL1 CHCHD10 CHCHD2 CHCHD5 CHCHD6 CHCHD7 CLDN19 CLDN4 CLDN7 CLDN8 CLIC1 CLINT1 CLIP1 CLMN CLTB CMTM4 CNDP2 CNN3 CNNM2 CNOT10 CNOT3 COA1 COA3 COA5 COG7 COL15A1 COMMD2 COMMD5 COMMD7 COMTD1 COPE COPS5 COPS6 COPZ1 COX20 COX7A2 CPB2 CPQ CPSF2 CRBN CRKL CRNKL1 CSK CSNK1D CSRP1 CSRP2 CSTF2 CTBP2 CTCF CTNNAL1 CTSF CTTN CTTNBP2NL CUL1 CWC15 CWC27 CX3CL1 CXADR CYFIP1 CYGB CYP51A1 CYTH2 DAAM2 DAP3 DAPK1 DBT DCAF1 DCAF8 DCAKD DDX17 DDX18 DDX21 DDX39A DDX3X DDX42 DENND3 DGUOK DHCR7 DHODH DHRS7 DHRS7B DHX15 DIS3 DNAJB1 DNAJC17 DNAJC25 DNAJC6 DNAJC8 DNM3 DOCK1 DOP1B DPM3 DR1 DRG2 DTD1 DTNA DTX3L ECH1 EEF1G EEPD1 EFEMP1 EFHD1 EFNB2 EFTUD2 EIF1AD EIF2B1 EIF2B2 EIF2D EIF3A EIF3C EIF4A3 EIF4B EIF4E2 EIF4EBP2 ELAVL1 ELL2 ELMO3 ELMOD2 ELOA ELP6 EMC2 EMC4 EML2 EML4 ENO2 EPB41 EPB41L1 EPB41L2 EPB41L5 EPB42 EPHB4 EPN1 EPS15 EPS15L1 ERBB2 ERG28 ESAM ESYT2 ETF1 ETHE1 EXD2 EXOC3 EXOC5 EXOC8 EXOSC2 EXOSC6 EXOSC7 EYA3 F13A1 F13B FABP4 FAIM FAM120C FAM162A FAM32A FAM50A FAM91A1 FARSA FASTKD4 FAT1 FBN2 FBXL20 FBXO2 FDPS FGL2 FHL2 FHL5 FIBIN FKBP4 FKBP5 FKBP7 FKBP8 FLAD1 FLNB FLOT2 FMN1 FMR1 FN1 FN3K FNDC3A FNTA FRMD4B FRMD8 FUCA2 FUOM FXYD6 FYTTD1 G3BP2 GADD45GIP1 GAK GALNT11 GAPVD1 GBF1 GDI1 GDPD3 GFM1 GGA1 GGPS1 GHITM GID8 GIMAP7 GIT2 GLA GLIPR2 GLO1 GLS GNA11 GNB4 GNG2 GNG5 GNPNAT1 GOLGA5 GOLGA7 GOLIM4 GOSR1 GPAA1 GPAM GPAT4 GPD2 GPM6B GRK2 GSTM3 GSTO1 GTF2F2 GUCY1A1 GUCY1A2 GUF1 HABP2 HABP4 HACL2 HARS2 HAX1 HCCS HCFC1 HDAC3 HDGFL2 HDGFL3 HEATR5B HECTD4 HERC4 HEXIM1 HGS HINT2 HINT3 HMGB1 HMGB2 HMGB3 HMGCL HMGCR HMGCS1 HNRNPAB HNRNPD HNRNPDL HNRNPF HNRNPH2 HNRNPLL HNRNPM HNRNPUL1 HOOK2 HPF1 HRAS HSBP1 HSD11B1 HSD11B2 HSD17B10 HSD17B7 HSP90AA1 HSPA12A HSPA12B HSPA1L HSPA4 HSPA6 HSPA8 HSPA9 HSPB1 HSPB8 HSPH1 HUWE1 HYKK IBA57 ICAM1 IDI1 IFIT1 IGF2R IGFBP2 IGSF3 IKBIP ILF2 ILK IMPA2 INPPL1 INSR IPO8 ISOC2 IST1 ITGA1 ITGB4 ITIH1 ITIH2 ITIH3 ITIH5 ITPR3 JPT2 JUP KAZN KCNJ16 KDM1A KDM3B KDSR KHSRP KIAA1191 KIAA1217 KIF21B KIF2A KIF5B KIFAP3 KIFBP KPNA2 L3HYPDH LACTB2 LARP1 LARP4B LARP7 LBH LBP LDHD LGALS1 LGALS8 LIAS LIG3 LIMCH1 LIMS2 LMBRD2 LMCD1 LNPK LONP2 LPIN2 LPP LRATD1 LRCH3 LRP1 LRPPRC LRRC1 LRRC40 LRSAM1 LSS LTA4H LUC7L LYAR LYRM1 MACROD1 MAGOHB MANF MAP3K5 MAP4K3 MAPK14 MAPT MARK3 MASP2 MAT2A MB MBP MCM3AP MDN1 MED8 METTL9 MFAP1 MFF MFN1 MGAT2 MGST3 MIA3 MICAL1 MICALL1 MIGA1 MIGA2 MIPEP MIPOL1 MKRN1 MMAB MMP2 MMRN2 MOCS2 MON2 MOV10 MPI MPP1 MPRIP MRAS MRPL10 MRPL15 MRPL2 MRPL23 MRPL27 MRPL28 MRPL33 MRPL38 MRPL40 MRPL43 MRPL49 MRPL53 MRPS11 MRPS16 MRPS22 MRPS23 MRPS26 MRPS27 MRPS30 MRPS31 MRPS34 MRPS35 MRPS9 MSH6 MTARC2 MTMR2 MTMR6 MTO1 MYDGF MYG1 MYH14 MYO1E MYO1F MYO6 MYO7A N4BP1 NAAA NAGLU NAMPT NAP1L5 NAPG NBEAL1 NCEH1 NCOR1 NCS1 NDC1 NDRG2 NDUFAF3 NECAP1 NECTIN1 NEK1 NELFA NEO1 NF1 NF2 NFIA NFKBIE NFU1 NHERF2 NHLRC2 NIBAN2 NIT2 NKIRAS2 NLN NLRX1 NOB1 NOL3 NOP58 NPLOC4 NPM1 NR2C2 NRBP1 NRP2 NSDHL NSF NT5DC1 NUCB1 NUCLEOLIN NUDT12 NUDT16 NUDT21 NUDT3 NUDT5 NUDT6 NUFIP2 NUMA1 NUP107 NUP205 NUP210 NUP214 NUP35 NUP37 NUP54 NUP58 OARD1 OAT OBSL1 OCIAD1 OSBPL11 OSCP1 OSTM1 OTUD6B OXR1 OXSR1 P3H2 P4HA1 PACS1 PADI2 PAIP1 PAK4 PANK2 PAPSS2 PARP9 PARVA PAX8 PCBD2 PCID2 PCOLCE PCYT2 PDCD4 PDCL3 PDE12 PDE2A PDE4DIP PDK2 PDK3 PDLIM5 PDLIM7 PDP1 PDS5A PDXDC1 PDZD11 PEF1 PELP1 PEPD PET100 PEX6 PFDN2 PFDN4 PGAM2 PGAP1 PGGT1B PHAF1 PHF14 PHF3 PHYH PI4KA PIGG PIGQ PIGT PIGU PIK3C3 PIK3CA PIP4K2A PLA2G4A PLAU PLCG1 PLD3 PLEKHA1 PLEKHA2 PLEKHA6 PLG PLLP PLXDC2 PLXNA1 PLXNB1 PLXNB2 PLXND1 PML PMPCA PMPCB PMVK PNMT PNPLA8 POGZ POLDIP3 POLR2C POLR2D POLR2E PON1 PPIH PPM1F PPME1 PPP1CA PPP1R8 PPP2CA PPP5C PPWD1 PRKAA1 PRKACB PRKG1 PRKRIP1 PRMT1 PROS1 PRPF31 PRPF4 PRPF6 PRXL2B PSMA3 PSMA4 PSMB2 PSMB3 PSMB5 PSMB7 PSMD11 PSMD13 PSMD3 PSMD5 PTBP3 PTCD3 PTGES2 PTGS1 PTK2B PTPA PTPMT1 PTPN1 PTPN11 PTPN12 PTPRA PTPRJ PTPRM PUM1 PYCR1 PYGB QKI QTRT2 RAB11B RAB11FIP1 RAB12 RAB17 RAB18 RAB23 RAB35 RAB3A RABEP2 RABGAP1 RABL6 RAD23B RAF1 RALGAPA1 RALYL RAN RAP1A RAP1GAP RAP2C RASSF8 RBBP4 RBBP6 RBM14 RBM22 RBM8A RBMX RCC1 RDH14 RECK RECQL REEP3 REPS1 RER1 RERG REXO2 RFC4 RFX5 RGS19 RHCG RIDA RIPOR1 RNASEH2A RNF40 RNMT ROCK1 RPA2 RPA3 RPL13A RPL18A RPL19 RPL21 RPL22 RPL37 RPL8 RPL9 RPRD2 RPS15A RPS25 RPS5 RPS6 RRAGB RRAGC RRM2B RRP12 RSU1 RTCB RTF2 RTN4IP1 RUSF1 RUVBL2 S100A2 SAP18 SAP30BP SAR1A SARAF SCAF4 SCARB2 SCCPDH SCD SCIN SDC1 SDC4 SDF4 SDHAF2 SEC11A SELENOM SEMA4B SEPHS1 SEPTIN6 SEPTIN8 SERF2 SERINC3 SERINC5 SERPINA7 SERPIND1 SERPINF2 SESTD1 SF3A1 SF3A2 SF3B2 SF3B3 SGPL1 SGTA SH3BP4 SH3GL1 SH3PXD2B SHFL SHMT2 SHROOM3 SIK3 SIN3A SIPA1 SIRT2 SLC13A1 SLC17A5 SLC22A8 SLC25A22 SLC25A46 SLC2A1 SLC31A1 SLC33A1 SLC35B1 SLC38A10 SLC44A1 SLC44A2 SLC4A2 SLC7A7 SLC8A1 SLC9A3 SLCO2A1 SMAD2 SMAD4 SMARCA4 SMARCB1 SMARCC2 SMARCD2 SMC1A SMC3 SMCHD1 SMYD2 SNAP23 SNRPA1 SNRPN SNUPN SNX1 SNX18 SNX8 SON SORT1 SPAG7 SPCS2 SPG11 SPG21 SPR SPRYD4 SPTBN2 SQLE SRC SRPK2 SRPRA SRRM2 SRRT SRSF10 SRSF11 SRSF3 SRSF4 SSBP1 SSR3 ST13 ST3GAL1 STAMBP STAT3 STAT6 STIM1 STMN1 STRAP STRBP STX11 STX17 STX2 STX4 STX8 STXBP6 SUB1 SUCLG2 SUGP2 SUN2 SUOX SUPT16H SUPT5H SUPV3L1 SVEP1 SVIL SYDE1 SYNJ1 SYNPO SYNPO2 SYTL4 TACC1 TACO1 TAF7 TAGLN3 TANC2 TARS2 TBC1D17 TBC1D23 TBCA TBCC TCERG1 TCOF1 TEX10 TFRC TGFB1I1 THG1L THNSL1 THOC5 THRAP3 THUMPD3 TIMM17B TIMM23 TIMM50 TJP1 TKFC TLK2 TM6SF1 TM9SF4 TMBIM6 TMCO1 TMED4 TMEM11 TMEM141 TMEM160 TMEM205 TMEM38B TMF1 TMLHE TMPO TMX2 TMX3 TNFAIP2 TNFAIP8 TNS1 TOLLIP TOM1 TOM1L1 TOM1L2 TOR1AIP1 TP53BP2 TP53I3 TPM2 TPM3 TPP1 TPR TRAF6 TRAFD1 TRAP1 TRAPPC1 TRAPPC12 TRAPPC13 TRAPPC2B TRAPPC4 TRIM2 TRIP11 TRIP4 TRMT1 TRMT10C TSC1 TSC22D1 TSC22D3 TSHZ3 TSLIG3C TSN TTC1 TTC12 TTC19 TTC5 TTC7B TUBB1 TUBG1 TXN2 TXNDC9 TXNL1 U2AF2 U2SURP UBA1 UBA2 UBA6 UBE2G1 UBE2N UBE3B UBE4A UBL7 UBQLN2 UBQLN4 UBXN6 UCKL1 UGDH UNK UQCC3 UQCRFS1 USP16 USP39 USP47 USP48 USP9X VAMP3 VAPA VAPB VASP VILL VIRMA VPS13D VPS25 VPS26A VPS29 VPS37A VPS41 VPS45 VPS50 VTI1B VWA8 VWF WASF2 WBP4 WDR37 WDR45B WDR7 WDR70 WDR82 WFDC2 WNK1 WWOX XPC XPO1 XPO5 XPO7 XRCC1 XRCC6 YARS2 YLPM1 YWHAG ZC3H13 ZC3H15 ZC3H18 ZC3H4 ZMYND8 ZNF512 ZNF628 ZNF638 ZNF652 ZNF830 ZYX

Column: 42003_2021_2327_MOESM8_ESM.xlsx-Cortex_DehReh_overlap-Unnamed_2
Caption: in both tissues in at least one condition (Fig. 3c, d and Supplementary Data **5**)  Supplementary Data 5
Genes (752): ABCC2 ABCC3 ACD ACOT9 ACSF2 ACSL4 ACTR1B ACYP1 ADD1 ADGRL2 ADI1 ADPRH ADSS2 AFDN AGO2 AGT AHCYL1 AK3 AKAP17A AKT2 ALB ALCAM ALDH18A1 ALDH5A1 ALKBH7 ANAPC4 ANGPTL1 ANKRD13A ANKRD28 ANKRD44 ANKS3 AP1M2 AP1S1 AP2B1 AP2S1 APEX1 API5 APOA1 APOE ARFGEF2 ARHGAP10 ARHGAP24 ARHGAP26 ARHGEF11 ARHGEF16 ARHGEF2 ARHGEF7 ARMCX3 ARSD ART4 ASB9 ASF1A ASH2L ASMTL ATG12 ATL2 ATP1B1 ATP2B1 ATP6V1D ATRX B3GAT3 BABAM1 BAG3 BCCIP BCL2L1 BICD2 BLTP3B BOLA3 BUB3 BZW2 C11orf58 C11orf68 C18orf32 C1QA C1QBP C1orf50 C1orf52 C2CD2 C2orf69 C9orf78 CACYBP CAD CADM1 CADM2 CADM4 CALB1 CAPG CARD19 CAST CBX3 CCAR1 CCAR2 CCDC50 CCDC97 CCNY CCT2 CCT7 CD47 CD63 CDH5 CDK13 CDKN2AIP CEP170 CERS2 CGNL1 CHCHD5 CLDN19 CLDN8 CLINT1 CLMN CMTM4 CNNM2 CNOT10 CNOT3 COA1 COA3 COA5 COMMD5 COMMD7 COMTD1 COPZ1 COX7A2 CPB2 CPSF2 CRBN CRKL CRNKL1 CSK CSRP2 CSTF2 CTBP2 CTCF CTNNAL1 CTSF CTTN CTTNBP2NL CWC15 CWC27 CX3CL1 CXADR CYFIP1 CYP51A1 CYTH2 DAAM2 DAP3 DBT DCAF1 DCAF8 DCAKD DDX17 DDX21 DDX39A DDX42 DGUOK DHCR7 DHODH DHRS7 DIS3 DNAJB1 DNAJC17 DNAJC25 DNAJC6 DNAJC8 DNM3 DOCK1 DR1 DRG2 DTD1 DTNA ECH1 EFHD1 EFNB2 EIF1AD EIF3C EIF4A3 EIF4B EIF4E2 ELAVL1 ELMO3 ELMOD2 ELOA ELP6 EML4 ENO2 EPB41L1 EPB41L5 EPS15 EPS15L1 ERG28 ESAM ETHE1 EXD2 EXOC3 EXOC8 EXOSC6 EXOSC7 EYA3 F13A1 F13B FAIM FAM162A FAM32A FAM50A FASTKD4 FBN2 FBXO2 FDPS FGL2 FIBIN FKBP5 FKBP7 FKBP8 FLAD1 FLNB FLOT2 FMR1 FN3K FNDC3A FNTA FRMD8 FUCA2 FXYD6 G3BP2 GADD45GIP1 GAK GAPVD1 GFM1 GGPS1 GID8 GIMAP7 GIT2 GLS GNA11 GNPNAT1 GOLGA7 GOLIM4 GOSR1 GPAA1 GPAM GPAT4 GPD2 GPM6B GSTO1 GTF2F2 GUCY1A1 GUF1 HABP4 HACL2 HAX1 HCCS HCFC1 HDAC3 HEATR5B HEXIM1 HGS HINT2 HMGCL HNRNPAB HNRNPD HNRNPDL HNRNPF HNRNPM HNRNPUL1 HPF1 HRAS HSBP1 HSD17B10 HSD17B7 HSP90AA1 HSPA12A HSPA1L HSPA4 HSPA6 HSPA8 HSPA9 HSPB8 HUWE1 IBA57 IDI1 IGSF3 ILF2 ILK IMPA2 INPPL1 INSR IPO8 ISOC2 ITIH1 ITIH3 ITIH5 ITPR3 JUP KAZN KDM3B KDSR KIF21B KIF2A KIF5B KIFAP3 KIFBP KPNA2 L3HYPDH LARP1 LARP4B LBH LBP LDHD LGALS8 LIAS LIG3 LIMS2 LNPK LRATD1 LRPPRC LRRC1 LRRC40 LRSAM1 LSS LTA4H LYAR LYRM1 MACROD1 MAGOHB MAP3K5 MAP4K3 MAPK14 MARK3 MAT2A MBP MCM3AP MDN1 MED8 MFF MFN1 MGAT2 MGST3 MICALL1 MIGA1 MIGA2 MMAB MMP2 MON2 MOV10 MPI MPP1 MRAS MRPL10 MRPL15 MRPL2 MRPL23 MRPL27 MRPL28 MRPL33 MRPL38 MRPL43 MRPL49 MRPL53 MRPS11 MRPS16 MRPS22 MRPS23 MRPS27 MRPS30 MRPS31 MRPS34 MRPS35 MRPS9 MSH6 MTARC2 MTMR2 MTMR6 MTO1 MYDGF MYG1 MYO1E MYO7A NAAA NAMPT NAP1L5 NAPG NBEAL1 NCEH1 NCS1 NDC1 NDRG2 NDUFAF3 NECAP1 NECTIN1 NEK1 NELFA NEO1 NF2 NFKBIE NHLRC2 NIT2 NKIRAS2 NLN NOP58 NPM1 NRP2 NSDHL NSF NUCB1 NUCLEOLIN NUDT16 NUDT21 NUDT3 NUDT5 NUDT6 NUFIP2 NUMA1 NUP107 NUP205 NUP210 NUP214 NUP35 NUP37 NUP54 NUP58 OARD1 OAT OSCP1 OSTM1 OXR1 OXSR1 P4HA1 PACS1 PADI2 PAIP1 PANK2 PAPSS2 PARP9 PARVA PCBD2 PCID2 PDCD4 PDE12 PDE2A PDE4DIP PDK3 PDP1 PDS5A PDZD11 PEF1 PELP1 PEPD PEX6 PFDN2 PGAM2 PGGT1B PHF14 PHF3 PI4KA PIGG PIGQ PIGT PIGU PIK3C3 PLA2G4A PLAU PLCG1 PLD3 PLEKHA1 PLEKHA2 PLEKHA6 PLLP PLXDC2 PLXNA1 PLXNB1 PLXND1 PML PMPCA PNMT PNPLA8 POGZ POLDIP3 POLR2D POLR2E PPIH PPM1F PPME1 PPP1CA PPP2CA PPP5C PPWD1 PRKAA1 PRKACB PRKG1 PRKRIP1 PRPF31 PRPF4 PRXL2B PSMA3 PSMA4 PSMB2 PSMB3 PSMB5 PSMB7 PSMD11 PSMD3 PTCD3 PTGES2 PTK2B PTPA PTPMT1 PTPN1 PTPN12 PTPRA PTPRJ PTPRM PUM1 PYCR1 PYGB QKI QTRT2 RAB11B RAB18 RAB35 RAB3A RABGAP1 RABL6 RAD23B RAF1 RALGAPA1 RALYL RAP1A RAP2C RASSF8 RBM14 RBMX RCC1 RDH14 RECK RECQL REEP3 REPS1 RERG REXO2 RFC4 RFX5 RGS19 RHCG RIDA RIPOR1 RNASEH2A RNF40 ROCK1 RPA2 RPL18A RPL21 RPL22 RPL37 RPL9 RPRD2 RPS15A RRAGB RRM2B RRP12 RSU1 RTN4IP1 RUSF1 RUVBL2 SAP30BP SAR1A SARAF SCAF4 SCARB2 SCCPDH SCIN SDF4 SEC11A SELENOM SEPTIN8 SERF2 SERINC3 SERINC5 SF3A1 SF3A2 SF3B2 SF3B3 SH3BP4 SH3PXD2B SHFL SHMT2 SIK3 SIN3A SIPA1 SIRT2 SLC25A22 SLC31A1 SLC33A1 SLC35B1 SLC44A2 SLC8A1 SLC9A3 SLCO2A1 SMAD2 SMARCA4 SMARCB1 SMARCC2 SMARCD2 SMC1A SMC3 SMCHD1 SNRPN SNUPN SNX18 SON SORT1 SPCS2 SPG11 SPG21 SPR SQLE SRPK2 SRRM2 SRRT SRSF10 SRSF3 SRSF4 SSBP1 SSR3 ST13 STAMBP STAT3 STMN1 STRAP STRBP STX17 STX8 STXBP6 SUB1 SUCLG2 SUGP2 SUN2 SUOX SUPT16H SUPT5H SVEP1 SVIL SYDE1 SYNJ1 SYNPO2 SYTL4 TACC1 TACO1 TAF7 TAGLN3 TANC2 TARS2 TBCA TCERG1 TEX10 TGFB1I1 THNSL1 THOC5 THUMPD3 TIMM17B TIMM23 TIMM50 TKFC TLK2 TM6SF1 TM9SF4 TMCO1 TMED4 TMEM11 TMEM160 TMEM205 TMEM38B TMF1 TMLHE TMPO TMX3 TNS1 TOLLIP TOM1 TP53I3 TPP1 TPR TRAF6 TRAP1 TRAPPC1 TRAPPC2B TRAPPC4 TRIM2 TRMT1 TRMT10C TSC1 TSHZ3 TTC1 TTC12 TTC5 TTC7B TUBB1 TUBG1 TXN2 TXNL1 U2AF2 U2SURP UBE2G1 UBE2N UBE3B UBE4A UBL7 UBQLN4 UBXN6 UCKL1 UGDH UNK UQCC3 UQCRFS1 USP39 USP47 USP48 USP9X VAMP3 VAPA VAPB VILL VIRMA VPS13D VPS25 VPS26A VPS41 VPS45 VPS50 VTI1B VWA8 VWF WASF2 WBP4 WDR37 WDR45B WDR7 WDR82 WNK1 WWOX XPC XPO1 XPO7 XRCC1 YARS2 ZC3H13 ZC3H15 ZC3H18 ZC3H4 ZMYND8 ZNF512 ZNF628 ZNF638 ZNF652
